Gene lists read by software from the paper's tables and supplementary files (Rummagene). Names were converted to human gene symbols, whatever the organism studied; row order is not kept.

Genes (7): VEGFA ASNS FABP4 GAPDH GPX2 CXCL2 HSD17B11
Column: tcr-13-08-4389.nxml-Table_1-Primer

Genes (6): CXCL2 GPX2 ASNS HSD17B11 FABP4 VEGFA
Column: tcr-13-08-4389.nxml-Table_2-Genes

Paper: PMC11384320
